Paper: PMC8112227
Gene lists read by software from the paper's tables and supplementary files (Rummagene). Names were converted to human gene symbols, whatever the organism studied; row order is not kept.

Column: fphar-12-602218.nxml--Gene_name
Caption: shown in Figure 2, and the details of the shared targets are shown in **Table 2**  Shared hub targets between Convalescent Chinese prescription (CCP) and pulmonary fibrosisHTR2CICAM1PLGSELEDNMT1SETD2SRCRAC1TNFPLAUIL6IFNGCCL2IL1BF3SOD1TP53COL1A1EGFTOP1COL3A1PPARGPIK3CGCHRM3PLA2G4ACATMMP12ARG1GLB1
Genes (36): ACE, ADORA2B, AKT1, BRD2, BRD4, CASP1, CTSK, DPP9, ECE1, EGFR, ELANE, F2, FADS1, FAP, FOS, HLA-A, HMOX1, HSP90AB1, HTR2B, LTB4R, MAPKAPK2, MMP1, MMP13, MMP2, MMP3, MMP9, MTOR, NOX4, PARP1, PIK3CA, PIN1, PTGS2, SIRT3, STAT3, TGFB1, VEGFA

Column: fphar-12-602218.nxml--Gene_name_1
Genes (29): ARG1, CAT, CCL2, CHRM3, COL1A1, COL3A1, DNMT1, EGF, F3, GLB1, HTR2C, ICAM1, IFNG, IL1B, IL6, MMP12, PIK3CG, PLA2G4A, PLAU, PLG, PPARG, RAC1, SELE, SETD2, SOD1, SRC, TNF, TOP1, TP53
